Paper: PMC7862469
Source: Rummagene, which extracts columns of genes from supplementary tables. Genes are given as human symbols even where the study used another organism, and not in the table's order.

Column: 13238_2020_779_MOESM4_ESM.xlsx-FOXO3-GE_VS_WT-GeneID
Caption: Supplementary material 4 (XLSX 120 kb)
Genes (543): ABCA3, ABCA8, ABLIM1, ACBD6, ACTA2, ACTC1, ACVRL1, ADAM33, ADAMTS15, ADARB1, ADCY8, ADGRB3, ADGRF4, ADM2, ADM5, ADORA1, ADRA2C, AFF2, AK4, AKR1C1, AKR1C2, AKR1C3, ALDH1A3, ALDH1L2, ANGPT2, ANK1, ANK2, ANOS1, ANXA10, AP1S3, APBB1IP, APCDD1L, APOBEC3B, ARFGEF3, ARHGAP20, ARHGAP22, ARHGAP6, ARID3B, ARL14, ARPP21, ASRGL1, ATG16L2, ATL1, ATP10A, ATP2A3, ATP6AP2, ATRNL1, B3GALT5, BACE2, BATF3, BCHE, BCL2A1, BDKRB2, BEND5, BEX1, BIRC3, BLK, BOLA2B, BST1, BTF3, BTG2, C10orf67, C14orf39, C3orf70, CA12, CA9, CACHD1, CACNA1H, CADM2, CAMK1D, CAPN12, CARD11, CARMIL1, CASP1, CCDC110, CCDC150, CCDC184, CCDC68, CCDC69, CCN3, CCND2, CDC20, CDH23, CDH24, CDKN2A, CDO1, CELF2, CFAP263, CFAP45, CFH, CFI, CGA, CGREF1, CHI3L2, CHRDL1, CHRM2, CHRNA9, CHTF18, CLSTN2, CMKLR1, CMKLR2, CNTN5, CNTNAP3, CNTNAP3B, COL11A1, COL14A1, COL21A1, COL22A1, COL4A4, COL4A6, COL7A1, COLEC10, CPE, CPNE8, CPT1B, CPVL, CRABP1, CRACD, CRISPLD1, CSF3, CSRNP3, CSRP1, CTR9, CTTNBP2, CYFIP2, CYYR1, DAAM2, DAW1, DCBLD2, DEPDC1B, DHRS3, DHRS9, DIRAS1, DIRAS3, DMRTA1, DNAJC6, DOK5, DOK6, DRAXIN, DRD1, DSP, E2F2, ECHDC3, EFHD1, EGF, EIF4B, ELFN1, EMB, EMCN, EMILIN2, ENPEP, EPHA1, EPHA3, EPHA5, EPHB1, EREG, ESM1, EYA4, F3, F8, FADS2, FAM110B, FAM149A, FAM43A, FAM50B, FAS, FAT3, FBXO2, FBXO43, FGB, FGF16, FGF7, FGFBP3, FGL2, FMNL1, FNDC1, FOXF1, FOXF2, FOXG1, FOXP2, FRAS1, FRZB, FSIP2, FUCA1, GABRA5, GAL3ST3, GALNT14, GALNT16, GALNT17, GALNT18, GALNT5, GASK1B, GATA2, GATA6, GBGT1, GCA, GDNF, GFRA1, GPC2, GPC5, GPC6, GPHRB, GPR156, GPR37, GPR68, GREM2, GRHL3, GRIA1, GRIA3, GSDMD, GUCY1A1, GUCY1B1, H1-0, HASPIN, HDAC9, HEPH, HEY2, HHEX, HHIP, HLA-B, HLX, HOMER2, HS3ST1, HSPA1B, HSPA4L, HSPB6, HTR1D, HTR7, HTRA1, ID4, IGF2, IGFN1, IGSF1, IL13RA2, IL18, IL1R2, IL26, IMPA2, INKA2, INPP5D, INSYN1, INTU, IRAK4, IRX1, ISM1, ITPKA, ITPR1, ITPRIPL1, JAKMIP2, JMJD7-PLA2G4B, KALRN, KCNA6, KCNJ8, KCNK3, KCNT2, KCTD16, KIF18B, KISS1, KLF8, KYNU, LAMA1, LBH, LEF1, LHX9, LIN7A, LINGO2, LMNTD1, LMO2, LPIN3, LRFN5, LRP1B, LRRN1, LRRTM1, LXN, MACROD2, MAFB, MAGEH1, MALL, MAOB, MAP2, MAP3K9, MBOAT1, MBP, MEF2C, MEGF10, MEIS1, MFAP3L, MFAP5, MFSD6, MGP, MID1IP1, MMP16, MMP17, MMP24, MMP3, MNS1, MPDU1, MSI1, MSX2, MXD3, MXRA8, MYOM3, MYRF, NAP1L3, NCAM1, NCAM2, NDN, NDNF, NEURL1B, NFATC2, NIPAL4, NKX6-1, NLGN4X, NME5, NPIPA8, NR4A3, NRN1, NRXN3, NTN4, NTRK3, NUPR1, OAS3, OLFML1, OLR1, PABPC1L, PAG1, PALM3, PAQR6, PARP8, PAX8, PCDH10, PCDHA10, PCDHA12, PCDHA3, PCDHAC2, PCDHB13, PCDHB15, PCDHB5, PCDHB7, PCDHB8, PCDHGA10, PCDHGA11, PCDHGB4, PCLO, PCSK1, PCSK1N, PDE10A, PDE3B, PDLIM3, PEX11G, PEX5L, PGF, PID1, PIF1, PILRB, PITX1, PITX2, PKN3, PLA2G4A, PLA2R1, PLAC9, PLCB1, PLCB4, PLCL1, PLCXD3, PLEKHG4B, PLEKHH2, PLPP3, PLPPR4, PLXDC1, PNMA2, PNPLA3, PODXL2, POLR3G, POSTN, PPFIA2, PPFIA4, PPM1L, PPP1R14C, PRICKLE1, PRUNE2, PSG1, PSG4, PSG5, PTCHD4, PTGFR, PTGFRN, PTGIR, PTGIS, PTHLH, PUS7L, RAB42, RAP1GAP2, RARRES1, RBM20, RBP1, RELN, RGMA, RHOJ, RIPK4, RNF128, RNF144A, RNF150, ROBO2, ROR1, RPL36A, RTEL1, S1PR1, SACK1H, SAMD5, SCN2A, SCN2B, SCN3A, SCN9A, SERPINB2, SERTAD4, SETBP1, SGCD, SH2D3A, SH3BGRL2, SHH, SIM2, SIX2, SLC14A1, SLC15A3, SLC16A12, SLC16A14, SLC17A9, SLC1A1, SLC25A45, SLC26A6, SLC28A3, SLC2A12, SLC35F3, SLC39A4, SLC39A8, SLC5A12, SLC6A17, SLC7A14, SLC7A2, SLC9A9, SLCO4A1, SLITRK1, SLITRK5, SMOC1, SNAP25, SNCAIP, SNTB1, SORL1, SOX13, SPATA18, SPATA22, SPC24, SPOCK1, SPOCK2, SPOCK3, SPON2, SPRY1, SPTLC3, ST3GAL6, ST8SIA1, ST8SIA4, STAC, STC2, STEAP1, STMN2, STXBP2, SULT4A1, SYNDIG1, SYT11, SYT5, TBL1X, TBX1, TBX20, TCAF2, TCEAL1, TCEAL2, TCEAL3, TCEAL7, TENM4, TFAP2B, THBD, THRB, TIE1, TIPE3, TLL1, TMEM108, TMEM121, TMEM130, TMEM132B, TMEM150C, TMEM151A, TMEM200C, TMEM255B, TMEM40, TMEM63C, TMEM88, TMOD2, TNFAIP2, TNFAIP6, TNFRSF11A, TNFRSF11B, TNFRSF1B, TNFSF15, TNFSF9, TNK1, TOX, TPD52L1, TRH, TRIM47, TRIML2, TRMT9B, TROAP, TSLP, TSPAN11, TSPYL5, TWIST2, UCN2, UPK1B, VAV3, VAX2, VCAN, VLDLR, VSNL1, VSTM4, WDR17, WDR62, ZFP28, ZFYVE28, ZMAT4, ZNF296, ZNF300, ZNF350, ZNF385D, ZNF423, ZNF441, ZNF484, ZNF486, ZNF558, ZNF610, ZNF843, ZNF880, ZNF90

Column: 13238_2020_779_MOESM4_ESM.xlsx-FOXO3-GE_VS_WT-Symbol
Caption: Supplementary material 4 (XLSX 120 kb)
Genes (548): ABCA3, ABCA8, ABLIM1, ACTA2, ACTC1, ACTL10, ACVRL1, ADAM33, ADAMTS15, ADARB1, ADCY8, ADGRB3, ADGRF4, ADM2, ADM5, ADORA1, ADRA2C, AFF2, AK4, AKR1C1, AKR1C2, AKR1C3, ALDH1A3, ALDH1L2, ANGPT2, ANK1, ANK2, ANOS1, ANXA10, AP1S3, APBB1IP, APCDD1L, APOBEC3B, ARFGEF3, ARHGAP11B, ARHGAP20, ARHGAP22, ARHGAP6, ARID3B, ARL14, ARPP21, ASRGL1, ATG16L2, ATL1, ATP10A, ATP2A3, ATP6AP2, ATRNL1, B3GALT5, BACE2, BATF3, BCHE, BCL2A1, BDKRB2, BEND5, BEX1, BIRC3, BLK, BOLA2B, BST1, BTF3, BTG2, C10orf67, C14orf39, C2orf81, C3orf70, CA12, CA9, CACHD1, CACNA1H, CADM2, CAMK1D, CAPN12, CARD11, CARMIL1, CASP1, CCDC110, CCDC150, CCDC184, CCDC68, CCDC69, CCND2, CDC20, CDH23, CDH24, CDKN2A, CDO1, CELF2, CFAP263, CFAP45, CFH, CFI, CGA, CGREF1, CHI3L2, CHRDL1, CHRM2, CHRNA9, CHTF18, CLSTN2, CMKLR1, CMKLR2, CNTN5, CNTNAP3, CNTNAP3B, COL11A1, COL14A1, COL21A1, COL22A1, COL4A4, COL4A6, COL7A1, COLEC10, CPE, CPNE8, CPT1B, CPVL, CRABP1, CRACD, CRISPLD1, CSF3, CSRNP3, CSRP1, CTR9, CTTNBP2, CYFIP2, CYYR1, DAAM2, DAW1, DCBLD2, DEPDC1B, DHRS3, DHRS9, DIRAS1, DIRAS3, DMRTA1, DNAJC6, DOK5, DOK6, DRAXIN, DRD1, DSP, E2F2, ECHDC3, EFHD1, EGF, EIF4B, ELFN1, EMB, EMCN, EMILIN2, ENPEP, EPHA1, EPHA3, EPHA5, EPHB1, EREG, ESM1, EYA4, F3, F8, FADS2, FAM110B, FAM149A, FAM43A, FAM50B, FAS, FAT3, FBXO2, FBXO43, FGB, FGF16, FGF7, FGFBP3, FGL2, FMNL1, FNDC1, FOXF1, FOXF2, FOXG1, FOXP2, FRAS1, FRZB, FSIP2, FUCA1, GABRA5, GAL3ST3, GALNT14, GALNT16, GALNT17, GALNT18, GALNT5, GASK1B, GATA2, GATA6, GBGT1, GCA, GDF10, GDNF, GFRA1, GPC2, GPC5, GPC6, GPHRB, GPR156, GPR37, GPR68, GREM2, GRHL3, GRIA1, GRIA3, GSDMD, GUCY1A1, GUCY1B1, H1-0, HASPIN, HDAC9, HEPH, HEY2, HHEX, HHIP, HLA-B, HLX, HOMER2, HS3ST1, HSPA1B, HSPA4L, HSPB6, HTR1D, HTR7, HTRA1, ID4, IGF2, IGFN1, IGSF1, IL13RA2, IL18, IL1R2, IL26, IMPA2, INKA2, INPP5D, INSYN1, INTU, IRAK4, IRX1, ISM1, ITPKA, ITPR1, ITPRIPL1, JAKMIP2, JMJD7-PLA2G4B, KALRN, KCNA6, KCNJ8, KCNK3, KCNT2, KCTD16, KIF18B, KISS1, KLF8, KYNU, LAMA1, LBH, LEF1, LHX9, LIN7A, LINGO2, LMNTD1, LMO2, LPIN3, LRFN5, LRP1B, LRRN1, LRRTM1, LXN, MACROD2, MAFB, MAGEH1, MALL, MAOB, MAP2, MAP3K9, MBOAT1, MBP, MEF2C, MEGF10, MEIS1, MFAP3L, MFAP5, MFSD6, MGP, MID1IP1, MMP16, MMP17, MMP24, MMP3, MNS1, MPDU1, MSI1, MSX2, MXD3, MXRA8, MYOM3, MYRF, NAP1L3, NCAM1, NCAM2, NDN, NDNF, NEURL1B, NFATC2, NIPAL4, NKX6-1, NLGN4X, NME5, NPIPA8, NPIPB3, NR4A3, NRN1, NRXN3, NTN4, NTRK3, NUPR1, OAS3, OLFML1, OLR1, PABPC1L, PAG1, PALM3, PAQR6, PARP8, PAX8, PCDH10, PCDHA10, PCDHA12, PCDHA3, PCDHAC2, PCDHB13, PCDHB15, PCDHB16, PCDHB5, PCDHB7, PCDHB8, PCDHGA10, PCDHGA11, PCDHGB4, PCLO, PCSK1, PCSK1N, PDE10A, PDE3B, PDLIM3, PEX11G, PEX5L, PGF, PID1, PIF1, PILRB, PITX1, PITX2, PKN3, PLA2G4A, PLA2R1, PLAC9, PLCB1, PLCB4, PLCL1, PLCXD3, PLEKHG4B, PLEKHH2, PLPP3, PLPPR4, PLXDC1, PNMA2, PNPLA3, PODXL2, POLR3G, POSTN, PPFIA2, PPFIA4, PPM1L, PPP1R14C, PRICKLE1, PRUNE2, PSG1, PSG4, PSG5, PTCHD4, PTGFR, PTGFRN, PTGIR, PTGIS, PTHLH, PUS7L, RAB42, RAP1GAP2, RARRES1, RBM20, RBP1, RELN, RGMA, RHOJ, RIPK4, RNF128, RNF144A, RNF150, ROBO2, ROR1, RPL36A, RTEL1, S1PR1, SACK1H, SAMD5, SCN2A, SCN2B, SCN3A, SCN9A, SERPINB2, SERTAD4, SETBP1, SGCD, SH2D3A, SH3BGRL2, SHH, SIM2, SIX2, SLC14A1, SLC15A3, SLC16A12, SLC16A14, SLC17A9, SLC1A1, SLC25A45, SLC26A6, SLC28A3, SLC2A12, SLC35F3, SLC39A4, SLC39A8, SLC5A12, SLC6A17, SLC7A14, SLC7A2, SLC9A9, SLCO4A1, SLITRK1, SLITRK5, SMOC1, SNAP25, SNCAIP, SNTB1, SORL1, SOX13, SPATA18, SPATA22, SPC24, SPOCK1, SPOCK2, SPOCK3, SPON2, SPRY1, SPTLC3, ST3GAL6, ST8SIA1, ST8SIA4, STAC, STC2, STEAP1, STMN2, STXBP2, SULT4A1, SYNDIG1, SYT11, SYT5, TBL1X, TBX1, TBX20, TCAF2, TCEAL1, TCEAL2, TCEAL3, TCEAL7, TENM4, TFAP2B, THBD, THRB, TIE1, TIPE3, TLL1, TMEM108, TMEM121, TMEM130, TMEM132B, TMEM150C, TMEM151A, TMEM200C, TMEM255B, TMEM40, TMEM63C, TMEM88, TMOD2, TNFAIP2, TNFAIP6, TNFRSF11A, TNFRSF11B, TNFRSF1B, TNFSF15, TNFSF9, TNK1, TOX, TPD52L1, TRH, TRIM47, TRIML2, TRMT9B, TROAP, TSLP, TSPAN11, TSPYL5, TWIST2, UCN2, UPK1B, VAV3, VAX2, VCAN, VLDLR, VSNL1, VSTM4, WDR17, WDR62, ZFP28, ZFYVE28, ZMAT4, ZNF229, ZNF296, ZNF300, ZNF350, ZNF385D, ZNF423, ZNF441, ZNF484, ZNF486, ZNF558, ZNF610, ZNF843, ZNF880, ZNF90
